Paper: PMC8378143 (part 3 of 3)
Gene lists read by software from the paper's tables and supplementary files (Rummagene). Names were converted to human gene symbols, whatever the organism studied; row order is not kept.

Column: NIHMS1731913-supplement-Suppl_data_in_Excel.xlsx-Endothelial-Unnamed_0
Caption: secretory airway epithelial cells; macrophages; and mesenchymal, endothelial and lymphatic endothelial cells (figure 1a, **supplementary material**)
Genes (783): PLCG2, CDH5, CREB5, SERTAD1, TMEM140, EFNB2, ARAP3, MSX1, SGK1, EXOC3L1, RAPGEF4, SPTBN1, ADAMTS6, ICAM2, CDC37, CLDN5, SHROOM4, FAM171A1, RDX, NLRP1, THSD1, INMT, HHEX, MMRN2, LAYN, FAM43A, APOL3, TINAGL1, EMP1, MEF2C, KLF11, PTPN12, C1orf54, GNAI3, SDCBP, DNAJA1, PAPSS2, B2M, RIPOR1, CDH13, VAT1, AHNAK2, CXCL12, DPYSL3, CAPZA2, GPR146, TPST2, ACTB, SEC14L1, COL4A1, SKIL, NOSTRIN, NHERF2, MARCKSL1, FOS, ZNF467, ITM2A, CX3CL1, ABI3, SH3BP5, PRCP, CLEC3B, SLC14A1, FAM110D, RGS9, MYL12A, HERC5, EPSTI1, CYYR1, PML, GAS6, FCGRT, PHACTR4, PREX1, FAM89A, PRKX, RHOC, FUS, NXPE3, ADM, TYMP, BATF2, CYP3A5, SHANK3, LMCD1, SOX18, EPAS1, PSMB9, THBD, LAMA4, CA4, PDE4B, IER5, PON2, CTNND1, SPARCL1, C7, SYNM, A2M, DGKE, PDLIM3, CSRNP1, NRP1, NDRG4, EIF4A2, MEF2A, GABARAPL1, PLSCR4, TIMP1, NOVA2, RBM8A, SOX17, TPM4, ACKR1, FZD4, DGKZ, NR3C1, HSPB8, LIMS2, ST8SIA6, SERPINB6, PCDH12, SERPINH1, FRY, PLCB4, VWF, BTG2, SOSTDC1, ADGRL4, FXYD6, SLC6A4, SH2D3C, FERMT2, TMEM204, HSPA12B, RTP4, ABCG1, GMFG, SRSF7, IRF9, ATF3, CAVIN2, LIFR, MAP3K8, HLA-A, PRX, INPP1, JUNB, STAT3, USHBP1, GALNT18, ST3GAL2, SRPX, PHLDA1, S1PR1, CCL23, ESAM, DNAJB4, RNF125, PECAM1, MACF1, TCEAL9, DPYSL2, ITGA2, ADAMTS4, NFKBIA, FAM107A, IL6ST, AMIGO2, ITIH5, YBX3, MFNG, DDX3Y, CD93, ACTN4, IFITM3, PDE3B, ACTG1, KCNMB4, CARD16, TNFAIP1, HSP90AA1, DDX3X, LIMD2, BCL6B, CD82, MEIS1, CD81, FHL1, PLSCR1, CD34, LTBP1, VCAM1, BRINP1, COL4A2, ROBO4, PTGIS, ELK3, DAAM1, SULT1C4, GBP4, CDKN2D, EVA1B, RBM39, IFIT3, GPR4, TGFBR2, PTPRB, ITGB1, CDC14A, SLC3A2, NOTCH4, STXBP6, SPTAN1, JCAD, MYCT1, NES, IFIT1, MYADM, DEPP1, TGFBR3, SON, TMEM273, GPIHBP1, VSIR, KLF10, APOL1, EMCN, UBD, SIRPA, TCF4, NTAN1, IER2, EIF5, HNRNPDL, AQP1, LAPTM4A, NAMPT, PRRC2C, PDLIM7, DDAH2, CFL1, PRSS23, DYSF, SMAD7, TACC1, HLA-E, GIMAP1, VIM, SLCO4A1, CRIP2, TRIM69, IER3, HEG1, BTN3A2, TIE1, SRSF2, MOB2, BGN, PLAT, CD99, LARP6, MSN, TNFRSF10D, CHL1, ADRB1, STARD8, TNFRSF4, NFIB, FNBP1, KL, OPTN, CCDC85B, SIPA1L2, ZMIZ1, TAL1, ECE1, ARHGAP4, CPE, FLT1, IGFBP4, GPX3, NOS1, CSRP2, SCARF1, LAP3, MARCKS, PRICKLE2, ZFAND2A, LPAR6, ARC, TBX2, EMP3, WARS1, GATA2, HPGD, PTMA, PLAGL1, ETS2, LMO2, BMPR2, NECTIN2, CCNL1, TNFRSF1A, FLI1, RRAS, IL7R, RNF144B, PHLDB1, S100A16, PDGFB, FMNL3, ARHGAP18, MRFAP1, ARHGAP6, AKT3, APLNR, RIGI, IL32, IRF1, SEMA3F, FAM167B, NFE2L3, CSF1, DNAJB1, BTNL9, PLK2, DIPK1B, GNB4, UBE2D3, EPB41L2, RB1, DACH1, NCKAP5, CD59, BST2, LCP2, IL18R1, ARHGEF15, RAB11A, DDX60L, STARD3, JUND, PREX2, TAGLN2, CMTM3, PRPSAP1, FKBP1A, TMEM100, IFITM2, NRN1, TM4SF1, TUBB6, DST, PLA1A, JAM3, CGAS, LYL1, S100A10, VEGFC, SOCS3, OAS2, ZNF331, KDR, POMP, STAB1, MIDN, LUZP1, COL18A1, LRRC32, TBX3, MGP, ZEB1, DLL4, BAG3, MEIS2, TGM2, PTTG1IP, CAV1, LTC4S, CEMIP2, HLA-B, TLNRD1, CCM2L, FBLIM1, PSME2, VAMP5, TLR4, TMSB10, MMRN1, RAB8B, TJP1, CDC42EP5, RBMS3, CCL14, TGFB1, ISG15, GPER1, EGFL7, SKAP2, IL15RA, PLVAP, HSPA2, FAM133B, ITPRIP, TSPAN9, TNFRSF1B, TSPAN7, RAMP2, TSPAN11, TCN2, SNAI1, EGR3, TNFAIP2, SRGN, IL33, GNG11, TCIM, TCP1, DIPK2B, PLEKHG1, RAB30, RNF213, UACA, HSPA8, CDC42, PKIG, HLA-C, HLA-F, PPM1F, SH3BP4, SERINC3, HMBOX1, PDE1C, RSRC2, STC2, PARVB, CLIC1, ITM2B, PIK3R3, KLF7, FRMD4A, TNFSF10, AKAP12, MESD, CDKN1C, QKI, STOM, CARD8, APP, NRARP, PRKCH, LGALS1, SPARC, LIMA1, SLC15A3, CHSY1, PPP1R18, LEPR, HEY1, PLCXD3, SRP14, ADCY4, ZC3HAV1, RXFP1, MX2, GIMAP4, NKTR, SERPINE1, ARHGAP23, TMSB4X, DGKH, PPP1R12A, SP100, PEA15, NAV1, TPM3, C2CD4B, TAP2, LYVE1, KCTD12, IFNGR1, SPHK1, ASAP1, PRDX1, GJA5, MYLK, IDO1, TAMALIN, SYNE2, NPDC1, DISP1, EMP2, CD151, TAF7, GJA4, ACE, MYZAP, EFNB1, GIMAP8, PCDH17, RAMP3, DYNLL1, CFLAR, AKR1B1, KLF2, HYAL2, HES1, IFI44, NLGN4X, SELE, ENTPD1, FOXF1, SLC2A3, SERPINB1, HECW2, PXDN, PSMB8, SOX7, RTN4, CAVIN1, TUBB, SMAD6, PNRC1, KDM6B, CALD1, SASH1, HSPA1A, FLOT1, CAV2, SERPING1, GRK5, GUK1, AFAP1L1, CD40, DCHS1, RHOB, ATP2A3, NEDD9, HIF3A, ITGA1, H3-3A, ITGA5, FRYL, CASKIN2, SLFN11, IER5L, SULF2, EGR1, PLPP3, ENG, CLIC4, ZFP36L2, TMEM44, NCALD, CTNNAL1, ERAP2, ANXA1, CNTNAP3B, TRIB2, ADAMTSL2, MAP3K11, ITGB4, SAMD9, OAS1, MT2A, PALD1, RHOJ, RGCC, CLEC1A, IL33R, UBC, PCDH1, FYN, TIMP3, ADGRL2, RAPGEF5, SOX13, PMP22, COX7A1, SLFN5, SH3BGRL3, F8, CYP26B1, ELMO1, ACVRL1, KANK3, CD14, OLFML2A, TMEM176B, RAP1B, MYL12B, ULBP2, ARID5A, ETS1, HOXA5, CLEC14A, HNRNPA2B1, DDX5, FUT1, PSME1, ID3, SNX9, B3GALNT1, LHFPL2, H3-3B, FAT4, RSAD2, STARD13, TMEM47, EPB41L4A, DUSP5, CCL2, SUB1, SNRK, GBP1, SELP, RALA, IFI6, SRGAP2, MX1, PRKCE, NR4A1, TMEM88, NFE2L2, RCSD1, HERPUD1, CALM1, JUN, H2AZ1, PRDM1, RAC1, UBB, MCAM, PODXL, ARHGAP29, CD58, CDKN1A, PLA2G4C, SHE, MAGED2, PDLIM1, ICAM1, P2RY1, CPNE8, GNAI2, TOX2, HLX, IFIT2, F2R, CTTNBP2NL, ECSCR, NFKBIZ, PLAC9, IL3RA, GIMAP2, NPR3, SSTR1, RSPO3, LHFPL6, ADGRA2, MSRB3, TTL, PPP1R15A, MAFF, HRH1, HLA-DPA1, SERPINB9, NEURL1B, ABI3BP, GIMAP7, VAV3, ZEB2, OAS3, CALCRL, MLKL, GFOD1, MCL1, SEMA6A, PIK3C2B, DKK3, UBE2L6, LY6E, PTGDS, HSPA1B, PARP14, FGD5, GIMAP5, HSP90AB1, ID2, DUSP1, SRGAP1, LGALS9, ARHGEF10, BTG1, DOCK6, PLXDC2, TAP1, CCDC85A, GADD45B, BRD2, SAMD9L, CLEC2B, TSPAN18, PTGS1, GNA14, SH2B3, SRSF5, NUAK1, FOXC1, GSN, SEMA3G, MYH9, SLCO2A1, TUBA1A, RUNX1T1, PPARGC1B, CARHSP1, FOSB, TUBA1B, EOGT, FCN3, RGS5, LEPROT, MT1M, ARGLU1, MT1A, SULT1E1, PALMD, CDK17, BAALC, RNF122, VIPR1, IFI16, IFI44L, TEK, ERG, MIER2, COL6A2, SBF2, RASIP1, XAF1, AKR1C3, CCDC68, CD109, KLF4, ZFP36, ANKRD20A1, TNXB, RSRP1, PPFIBP1, LFNG, GATA3, NLRC5, PLK3, TMTC1, TRA2B, RHOA, POSTN, DYNC1I2, MCC, EML1, ADIRF, HLA-DRB1, GARRE1, LDB2, TXNIP, IL6, JAM2, SRSF3, GIMAP6, FLT4, YWHAB, IFI27, ENY2, S100A3, EIF1, SNCG, MYL6, FSCN1, DDIT4, ID1, IGFBP7

Column: NIHMS1731913-supplement-Suppl_data_in_Excel.xlsx-Lymphatic_Endothelial-Unnamed_0
Caption: secretory airway epithelial cells; macrophages; and mesenchymal, endothelial and lymphatic endothelial cells (figure 1a, **supplementary material**)
Genes (1039): EMILIN1, CAVIN2, MAP4, NDUFB2, LGALS9, PLA2G4C, MGAT1, RCN1, PMP22, DAAM1, MZT2B, ROCK1, LUC7L3, CAVIN1, CDK6, MAP7D3, UTRN, RBM17, CHMP3, TLN1, PDE2A, NIBAN1, BCL7C, UBE2Q2, SERINC1, CNKSR3, UHRF2, MYH10, OAF, CDK17, C2CD4B, STX7, GALNT18, FNTA, HTRA1, TMTC1, GABARAPL2, CCDC90B, ENY2, MYL12A, ELN, LAYN, RPL34, CALD1, CARD10, MOB2, EVA1B, ZDHHC14, WIPF1, RARRES2, EMCN, CD99, SFXN3, SRGAP2C, SRP14, GDPD5, RWDD1, ST6GALNAC3, EHD2, EPS15, CD34, HECW2, LYVE1, METRNL, ENDOD1, STXBP6, THSD1, HEBP1, RDX, GFOD2, RAD23A, VIM, CAP1, CASKIN2, UFD1, TC2N, PRKCH, B2M, GNB1, COX4I1, ENTREP1, KMT2E, PKN1, AKR1C3, PIEZO1, CDC42EP5, TUBB6, SH2B3, SH2D3C, TLE1, A4GALT, TPD52L2, CRBN, GPRC5B, MDFIC, SUN1, S100A16, TUBA1A, TNS1, OPTN, CLIC1, THSD7A, FYN, UBE2I, ELK3, NKTR, SLC45A3, KLF7, EFCC1, PAPLN, PAK2, TMBIM1, SLC44A2, APOD, ZDHHC17, CCL21, CNRIP1, PRR5L, NAA38, YBX1, PFKL, S1PR1, DOCK5, PPP1R2, GNAS, ADAM19, MACF1, NNMT, UBXN1, TAL1, PTTG1IP, TFPI, PGM2L1, AKAP12, VAMP2, CLEC14A, A2M, SIRPA, SNCAIP, CAV2, GNAI2, ITGA6, RAB8B, LAMA4, LSM2, MSMP, MYL6, TSPAN9, RAB5C, VPS35L, CCDC25, PEAR1, HES4, PTPRB, OSBPL1A, ADD3, NFAT5, CALHM2, GALK1, DBN1, SULF2, GGT5, PPIA, FAM43A, SBF2, MEIS2, RPS15, MGAT5, CDV3, CRIM1, LAMB2, PALM, ACTR3, HINT1, GIMAP4, RRAS, PPP1R13L, MAP1LC3A, APOL3, GRAP, TUBA1B, SH3GLB1, FLT4, CDKN2C, RBP7, RPL13A, CLEC2B, GUSB, ADD1, FXYD6, ZNF521, PPP1R14B, CLDN5, VAV3, HSPA12B, FBLIM1, CEP68, SESN3, HADHA, GLT8D2, DTX1, FLNA, USP31, CUEDC2, CD151, ABCD4, TIPE3, ADAM10, PGM5, LAPTM5, FAM162B, MARCKS, GIMAP1, ADAMTS1, HSPB1, RASIP1, ITGA5, RBMS1, DCTN2, MT2A, LAMC1, SUMO3, DOCK9, ABI3, NFE2L2, SAMD4A, IL7, FZD4, NR2F1, PRDX1, ZEB1, CD9, CDC42, CD93, NR5A2, ZCCHC24, NMT2, ITGB4, IL6ST, PALD1, MAP4K2, NACA, PEPD, SEMA6A, GNG12, CAV1, MGP, CD200, SH3D19, MAGI1, AP2B1, RAMP2, CNN3, NHERF2, TLR4, ELOC, CCND1, FAM89A, ITGB1BP1, GIMAP8, COL6A2, IGFBP4, ZFP36L2, FOXC1, UQCRB, BCL6B, SLC24A1, SHC2, NOP10, FGD5, MAGED2, TMEM14C, ZNHIT1, UACA, SLC38A1, HSPG2, SRPX, RALB, ART4, TRIR, CCDC85B, CALHM6, TMOD1, BTF3, DST, IL33, PHLDA1, STING1, SOX7, ROBO4, COMMD6, RTF2, HLA-C, MYCT1, MED10, OLFM1, REX1BD, DNAJB4, TMEM59, RAB32, ACKR2, SSH1, GALNT1, TGFBR2, SHC1, AAMDC, PFN1, PRKD2, CST3, TCF4, LSM8, MEF2A, PLXDC2, TMEM255B, YES1, ABLIM3, LRCOL1, FOXC2, CDK2AP1, FAU, LUZP1, DOCK6, MMRN2, NICOL1, PLBD1, LAMB1, ARRDC2, N4BP3, VPS29, ARHGAP29, RTN4, CORO1C, PALLD, SPRY1, TSPAN7, EPB41L2, EGFL7, RBM3, ANGPTL2, PTPRE, CHST12, TMBIM4, DMTN, PKIG, RAB6B, ADAM15, SLC38A2, BOD1L1, SEPTIN6, MYL12B, REEP5, ATP1B3, PLAC9, GIT1, GIMAP6, MPDZ, LEPROT, LIMS1, MARCHF2, CAPNS1, FABP4, VAT1, LTBP4, COL4A1, REXO2, IFI16, TINAGL1, MRC1, LATS2, CD36, FN1, BID, H3-3A, RBX1, LYNX1, HOXD8, PLCB1, MRAS, PPIC, ATOX1, LTC4S, SUN2, KCTD17, HYAL2, TSPAN4, HOMER3, SMTN, MGST2, SELENOW, C6orf141, EID1, PPP1R14A, RPS15A, HHEX, FSCN1, DPYSL3, PKHD1L1, VPS28, SEPTIN10, SOX18, PLEKHO2, ANKDD1A, PLSCR4, TPM3, MAP1B, PDPN, YWHAB, DYSF, STON2, SKAP2, MAP4K4, ASAP1, RABAC1, MICAL3, NDUFA13, FHL1, ASB13, SCN3A, AP2A2, IGFBP5, PXDC1, GAS7, BNIP2, LIMS2, TGFB1I1, TSPAN11, WARS1, CYB5R5, ARHGAP17, F8, PSMB9, RPL30, PRCP, CHRDL1, FEZ2, SERPINB6, LOX, MBNL2, DAD1, CALU, TTF1, BGN, SYNM, GADD45GIP1, ATP5MK, RCSD1, JAG1, FLOT1, SHANK3, BMX, MPP7, SEPTIN11, PRSS23, SYNPO, RNASEH2C, RASSF1, NAV1, RECK, MYH9, BBLN, PDLIM2, FLI1, SEPTIN9, ANXA5, GJA1, ENG, GABARAPL1, MAF, CYB5R3, CAMK1, TSPAN14, NR2F2, SVIL, RPL26, ABLIM1, COPS9, DYNC1I2, SMAD1, KBTBD11, F2R, TIMP3, NARF, NDUFB7, IER5L, SORBS3, TEK, NDUFA12, PHLDB2, ETS1, FRMD6, PRELID1, OST4, CCDC102B, ARLN, FIS1, INO80C, HES1, LGALS3, ERICH1, PPP1R16B, DGKE, PDLIM4, EBF1, TMEM140, FLNC, TRIB2, TNFSF12, ADIRF, THSD4, LMO2, ATP6AP2, RPGR, IFIT2, NUCKS1, ACTR2, TNFRSF11A, TNFAIP1, LYL1, LMNA, GAS6, SDC3, CHST15, PLCE1, FMNL3, ANGPT2, NDUFB10, TNPO1, RGS12, EEA1, SYNE3, SNX2, ITM2B, CD81, SBDS, KLF3, GSDMD, IGF1, TCEAL4, SH3BP5, PARD6G, SERPINB9, GSN, IGFBP7, SDCBP, PGAP4, ANXA2, SRGAP3, COL4A2, UBL5, NEDD4, AP2M1, FLNB, CDKN1C, SMIM10, TGM2, CFL1, DEK, ACADS, PPARG, CAST, ARK2C, YBX3, DYNLL1, MTPN, MGST3, ARID5A, TMEM109, KLHL4, CSGALNACT1, TM4SF18, CASP4, RPS7, PSMA7, NBDY, ARL6IP1, PDLIM1, H1-10, MINDY2, PTPN14, BCAP29, CLTA, SPHK1, SFRP1, MAN1A1, SNRK, ITM2A, FKBP1A, ANXA2R, PROX1, ACKR5, KCTD12, RGL2, TGFB1, C17orf67, TIPE1, FLRT2, PLPP3, RPL22, NDRG2, PDLIM3, SCN3B, MIS18BP1, KTN1, UNC5B, ATP5PF, CDH13, TBX1, PDLIM7, STOX2, FADS3, PARVB, AHNAK, UBE2J1, C5orf24, CLU, STMN1, GSTK1, ANKRD1, IRAK3, RPL36, NRP2, PSMB1, MPG, LRRC8A, CCDC88A, ECSCR, PAFAH2, MORF4L1, PFDN5, ASGR1, IQCK, CTHRC1, BRK1, IL32, IPO11, SCARF1, ANKS1A, DCHS1, SNTB2, CHURC1, SLC25A3, GABPA, QKI, NID1, RPL15, SH3BGRL3, CNTNAP3B, LRRN4CL, GFUS, TMSB4X, ZMIZ1, ADM, AFAP1L1, PROCR, COX7A1, REEP1, GLIPR2, SIN3B, DENND2A, NFIA, TIMP2, SMYD2, MRFAP1, SEMA3A, DHODH, TMSB10, F2RL3, CHCHD2, TBCB, HLA-B, C1QTNF1, ACTN1, CCDC71L, SLC39A1, RAB6A, VWF, ELOB, APP, PLEKHG1, KRT222, PSME1, EMP1, PLPP1, MYZAP, CTNNB1, TGFBR3, BPTF, BCAR1, SH3BP2, GMFG, YWHAE, DYNLRB1, BCAP31, ZFYVE21, SP100, RAB13, LHFPL6, TRIOBP, SRGAP2B, TMOD2, SMAD9, MXRA7, RELN, FAM171A1, FILIP1L, NFIB, RBP1, KCNN3, BACE2, LY96, AKT3, S100A6, JCAD, GPIHBP1, HLA-A, NTN1, ERG, PLCG2, DDIT4, KLF4, ARPC1B, ABI3BP, COL18A1, TOMM7, LAMP1, ZFPM2, ARL4A, NHSL2, GPR146, ACVRL1, SLC39A14, PCDH12, DKK3, TMEM242, CMTM3, SOD1, RAB11FIP5, PNPLA2, NEDD8, ATXN3, KLF2, RECQL, CRTAP, CDYL, ADGRA2, CALCRL, KANK3, LY6E, SASH1, FCGRT, N4BP2L2, ODF2L, ARPC3, KLHL3, GINM1, KRTCAP2, FHL3, LGALS1, DAB2, LDB2, EEIG1, RNF152, RPL35A, ITGA9, ACTB, APOLD1, STX2, TNFRSF14, DSP, CDH5, PEA15, DDAH2, MAPK7, PXDN, MSRB3, EPHB4, CTSD, LAPTM4A, GYPC, CTSZ, SGCE, RHOC, SPTLC2, CDC37, TNFRSF4, PPFIBP1, RALGAPA2, RHOA, ZNF467, RPL37A, PSIP1, PTMS, FAM107B, JUP, IFITM3, CDC42BPA, DIPK2B, ATP5F1C, BHMT2, NOVA2, RPS28, PRR5, ABHD17B, SEC62, KDR, SLC26A4, METTL9, MAP3K11, EDNRB, SLCO2B1, EIF3K, PLD1, MMRN1, VAMP5, EXOC3L1, MYC, SPTBN1, S100A10, SEM1, VDAC2, STK25, NDUFB8, ATP5F1E, MGAT4C, DLGAP4, STAB1, SCARA3, GRN, HLA-E, MEF2C, MFNG, CREB5, RAMP3, FZD10, VAMP3, MFAP2, HDGFL3, SYF2, MARCKSL1, CALM1, DLL4, OLFML2A, ZBTB20, RO60, SNRPB, ZNF706, SREK1IP1, PPP1R18, TXNL4B, KALRN, PRMT2, TSHZ2, NDRG1, TFF3, FBN1, SCN9A, AFDN, ICAM2, FHL2, TM4SF1, GSTM3, RAC1, PRXL2A, TRAPPC2B, PRKAR1B, CTNND1, TMEM44, SERINC3, PFDN1, LIF, HS3ST1, RBMS3, PPM1F, HIC1, RHOJ, ABCG1, GSTO1, ITGB1, GARRE1, RAB11A, LRATD1, ARL2, NTS, SEPTIN7, NRN1, CCDC80, SYPL1, GAPDH, MMP2, NT5E, TCN2, NXN, RUNX1T1, TMOD3, CARD8, ATRX, REEP3, RALA, TIMP1, ARHGAP23, PCSK6, TPST2, CD59, EFNA5, EHD1, PECAM1, DYNC1H1, CAPZB, ECI2, TGFB2, SCRN1, ITPKB, TACC1, FXYD5, DHX38, HRCT1, ATP5F1B, NDUFS7, TSPAN5, TAMALIN, NFATC1, CARHSP1, PSMA1, RAP2A, ARHGEF10, RPL18A, SNCG, RAPGEF5, C8orf58, WASF2, CARD16, IGFBP2, GUK1, HYCC1, PEAK1, FBXL7, TSPO, TMX4, ADCY4, DEGS1, GPM6A, CDC42EP2, RPS23, HOXD9, FAM3C, THBD, RASGRP3, GNG11, CCM2L, IRF8, SLC25A37, SLC9D1, CCDC50, PRRC2C, SELENON, FRG1, STOM, NTAN1, SUMO2, EGLN3, PLEC, C1orf115, PRKAA2, LYN, EXOC6, POLR2L, DOC2B, SNCA, TNXB, TMEM100, IQSEC3, LMCD1, TPM4, ELMO1, GIMAP7, WFS1, CWC15, PGAM1, CTSL, HIF3A, AP2S1, YWHAH, VDAC3, RPS27A, CRIP2, GJC2, TIE1, FGL2, PODXL, SEMA3D, FRMD4B, CCL14, TSPAN18, SNX9, SCARB2, GFOD1, MEDAG, SON, BMP2K, MMP14, TMEM50A, TMEM204, CITED4, SHE, CPNE8, DUSP5, ACKR3, TMEM123, NBL1, RALBP1, ITGA1, DNASE1L3, ANP32B, TJP1, HEG1, RIPOR1, SPTAN1, CAMKK2, TRIM47, MAP3K1, PDGFA, SNX3, RAP1B, ARPC5, ARID5B, ECE1, FMOD, TUBB, SUMO1, TWF2, TUBB2A, NOL7, PTX3, IQSEC1, RPL32, NDUFA1, ROCK2, PIEZO2, IFITM2

Column: NIHMS1731913-supplement-Suppl_data_in_Excel.xlsx-Mesenchymal-Unnamed_0
Caption: secretory airway epithelial cells; macrophages; and mesenchymal, endothelial and lymphatic endothelial cells (figure 1a, **supplementary material**)
Genes (754): ITGB1BP1, PLPP1, EGR3, INAFM1, DCLK1, FMOD, COL6A1, MXRA8, PMEPA1, ANGPT1, LARP6, GLIPR2, PDPN, SERPINE2, COL1A1, PTGIR, COL3A1, SPARCL1, ADAMTSL4, ZFP36L2, C7, CENPW, CDKN1A, TLN2, TAGLN, COL6A6, SPRY1, NPDC1, CHRDL1, PLTP, HIF3A, RECK, STEAP2, ZCCHC24, COL5A2, JUNB, TIMP1, GLT8D2, SLC38A5, MRGPRF, SLC16A2, CXCL14, MFAP4, PXDN, ENG, S100A10, IGFBP6, FAM133B, TMEM59, GSTM3, PLEKHH2, ZEB2, FZD1, SPARC, ANO6, CAVIN3, IGFBP5, BICC1, A2M, VEGFB, YBX3, ADH1B, MICOS10, IL16, MSRB3, IFITM2, LMO4, DPT, FAM20C, MAN1C1, MATN2, TUBB, RBP1, HSPB6, DCN, FTH1, GLIPR1, SPON2, GADD45B, KANK2, PPFIBP1, ARHGAP21, PRRX1, NUMBL, MSC, ENAH, SVEP1, HAS2, FEZ1, SPON1, LAMA2, PLPP3, SCARA3, LOX, COL12A1, COL14A1, CDKN2C, NRP1, CCN1, VCAN, CLEC11A, VIM, F10, DBN1, GDF10, GPSM2, HSP90B1, LAMC1, MYADM, TNFAIP6, RHOBTB3, LRP1, CLEC2B, MMP2, THBS2, AXL, ATF3, PRSS23, FGFR1, VAT1, IL6, ADAMTS8, IGSF10, MAFB, IFITM3, WASF2, ACTG1, PYGL, EGFL6, ADAMTS2, FBXO17, GPX3, H2AJ, CNRIP1, IRF1, SEMA3D, TYMP, GLT8D1, DAB2, IGFBP4, HMCN1, GGT5, MOXD1, MEIS1, PXK, SGCB, HOXB4, SEPTIN11, SUN2, ZBTB20, AKR1B1, MAMDC2, OSR1, PLA2G2A, CUTC, ABCA9, LEPR, NFIL3, FGL2, NNMT, TGFBR3, IL6ST, CXCL12, AAMDC, NFATC4, COX7A1, PPIC, MARCKSL1, COL6A3, TMEM176A, CD81, PKDCC, CCDC88A, EMP3, RABAC1, ID2, LTBP2, PDLIM4, CPXM1, ISLR, SOD2, SFRP4, OPTN, NBL1, SORBS3, KCNE4, NABP1, MAL, NFIB, ARGLU1, OLFML3, CAV1, ACKR3, CPQ, COL1A2, PHLDA3, SERPINE1, NMT1, ZFP36, ZFHX3, HAS1, ANK2, PLBD1, FCGRT, FYN, CLU, PROCR, ID3, ADGRA2, REXO2, CRLF1, PIEZO2, TPM4, ELN, NID1, KLF2, PKD2, GINM1, NEXN, PBX1, AEBP1, P3H1, LGALS1, ITIH5, CYGB, YWHAQ, FILIP1L, GAS6, MAN1A1, DSE, CADM3, INMT, SERPING1, RTL8C, FUCA2, NOTCH2, COL15A1, GSN, EFEMP1, FXYD6, TUBA1A, NFIA, NUCKS1, SNED1, ANXA6, PSAP, MXRA7, OLFML1, SLC38A2, SYNGR1, GJA5, EMP1, LHFPL6, NAV1, CYP1B1, SAMD11, GAS7, RASL12, KLF9, TCF21, PLAT, IGFBP3, SNX9, MYL6, GASK1A, CES1, RBMS1, SH3PXD2B, ITM2A, FLNA, FKBP7, SERTAD1, PSMB1, MYL9, GFPT2, OMD, PLAC9, ANGPTL1, GBP1, G0S2, SEMA3C, CST3, CDKN1C, BNC2, PODN, STEAP1, CD34, FAT4, LAMB1, PSD3, TSPAN9, DDR2, PCOLCE, ATP6AP2, PDGFRB, CCL2, FAP, HS6ST1, ARL4D, TNFSF13B, SLFN11, AKAP12, DPYSL3, FLRT2, NQO2, NR2F1, SRM, CTSF, MT1X, P3H3, ADD3, RCN3, SKAP2, FHL1, DEPP1, LGALS3, THBS1, TNXB, RTN4, COL6A2, PDGFRL, FSTL3, MXRA5, ABCA10, ABCA8, SPTBN1, PPP1R14A, CYBA, RUNX1T1, SDF4, FXYD1, MEDAG, CCNL1, AKT3, POGLUT3, PRDM6, DRAP1, FKBP10, SCARB2, PTPRD, LAPTM4A, PDGFRA, PGF, VKORC1, RBMS3, PPP1R15A, HYCC1, NR2F2, GSTM5, SNAI2, IER2, FSTL1, FBLN5, GFRA1, TGM2, SNX21, BAG2, PDE5A, PDLIM7, SRPX, CCBE1, CSF1, TSPAN8, COL4A2, TMSB10, SYTL4, B2M, CAPZB, TNFAIP2, OSTC, ABCA6, CALHM2, GBP2, ARHGAP10, BZW1, EVA1B, SLIT2, TIMP3, BMERB1, DST, PI16, IL11RA, FMO2, AKR1C3, SRRM2, LTBP4, FOXC1, EID1, FOS, ITGA8, PTGIS, CASS4, CTHRC1, HLA-E, SLIT3, THBS3, MRC2, LSAMP, PRELP, SRGAP1, NDRG2, CDH11, A4GALT, CCDC102B, JUN, LIMA1, DDAH2, GALNT15, SAMD4A, ADARB1, IL1R1, ANGPTL4, WNT2, PMP22, SEPTIN7, DPYSL2, REX1BD, TMEM176B, SOD3, PTX3, HEG1, MMP14, GPC6, FBN1, NTAN1, RGCC, SOCS3, S100A4, C1S, HSPA1A, CH25H, GAS1, CYBRD1, FADS3, HIC1, GPNMB, TBX2, DNAJB4, FKBP5, HOXA5, TRAM2, GNG11, COL5A1, RNH1, TPM2, ITM2B, TIMP2, AKR1C2, CARHSP1, CD248, THY1, CFH, APOL3, SULF1, NAV3, CCDC71L, CDC42EP2, HTRA3, C3, MAF, CCDC85B, FAM114A1, CRYAB, PDZRN3, RND3, MFAP2, TUBB6, P4HA2, FAS, CPE, LITAF, ANXA1, JAM3, FSCN1, BASP1, CD63, ECM2, SETBP1, HSPB2, EFEMP2, LY6E, APOE, PLSCR4, RAB34, LUM, LXN, ACTA2, SMOC2, SON, SSPN, NFYB, RRAS, RHOC, ITGB1, SOD1, CKAP4, ITGBL1, RGS10, ARID5B, OGN, SAMHD1, FTL, EPB41L3, HSPA1B, CALD1, UGP2, RHBDF1, MT1A, DYNC1I2, HILPDA, TPBG, PAPPA, TMEM119, TMBIM4, ADCY3, JUND, ASPA, TSKU, ZEB1, CAVIN1, RNASEH2C, VAMP5, RHOJ, SPTAN1, GCSH, HGF, ECM1, FRMD6, CCDC80, MAP7D3, HCFC1R1, CD99, BGN, ADAMTS1, IGF1, MFAP5, MYC, GSTO1, TCEAL4, NENF, TNFRSF1A, PHLDB2, EGR1, SRPX2, SCARA5, IFI27L2, EIF1B, MEOX2, SIRPA, MYH10, NDN, FBLIM1, SAMD9L, LSP1, ALKAL2, SH3D19, CRTAP, TMEM50A, EPHA3, CTSL, PCOLCE2, GXYLT2, ABI3BP, COPZ2, TCF4, HTRA1, VASN, FN1, SFRP2, XAF1, SFRP1, PDLIM2, MAP1B, NKD2, SERPINH1, SYNPO2, IFI16, TPST1, SELENOP, PLXDC2, SGCD, COL4A1, CRISPLD2, ADAMTS5, LMCD1, ADM, SCN7A, CERCAM, VIT, ST3GAL4, UACA, SPOCK1, PRNP, TIPE3, CSRP2, UCHL1, CDC42EP5, GUCY1A2, VGLL3, MMP23B, CBLB, AOC3, EPB41L2, ZNF83, GYPC, SLC9A9, TGFB1I1, MT2A, PLEKHF1, UAP1, LPAR1, ARHGEF40, PIK3R1, IGFBP7, RAI2, H3-3B, APOD, PDLIM3, EBF1, SH3BGRL3, OLFML2B, S1PR2, TSHZ2, C1QTNF3, GPC3, LRRC17, ACTB, NEGR1, FIBIN, FBLN2, LBH, VEGFD, KLF4, CLIP4, CFD, LAMA4, MGP, LTBP3, FERMT2, RAB8B, IL33, THBD, SSC5D, TMEM47, LEPROT, PIM1, PNISR, CILP, LTBP1, APCDD1, PRICKLE2, CNN3, F2R, CTTNBP2, PRG4, TRIM47, TBX3, ANGPTL2, ABCA1, GAPDH, MT1M, BCHE, CACNA1C, C1QTNF7, NOVA1, ITGB5, FGFR4, CCN5, SPSB1, PTMS, IER3, LRRN4CL, DKK3, MMP19, S100A6, CRABP2, EMILIN1, CLEC3B, PALM, CTSK, PALLD, CAB39L, IL15RA, S100A13, MARCKS, ACVRL1, METRNL, FBLN1, C12orf57, AKR1C1, ANTXR2, HSD11B1, AOX1, ZYX, PPIB, AGTR1, NUAK1, ADAMTS4, CCS, VSIR, SELENOM, KCTD12, OSR2, ANXA2, FGF7, PLEKHA4, PNRC1, PRRX2, SEC62, DSEL, C1R, AHNAK, BMP5, MFGE8, PTGER4, IKBIP, GADD45A, COL18A1, RSPO3, RARRES2, SBF2, RNASE4, MYOC, CEP126, ADAMTSL3, TGFB3, KAZN, PXDC1, BOC, ZFPM2, GPX8, CCN2, ADAM33, CLMP, CAMK2N1, PLAUR, COL16A1, SERPINF1, TMEM45A, PTGDS, PHLDB1, IER5L, FUS, RARRES1, ARL6IP5, OAF, LMNA, CALU, CACNA1D, ANXA5, OSER1, TPM1, LOXL1, TUBA1B
